Gene lists read by software from the paper's tables and supplementary files (Rummagene). Names were converted to human gene symbols, whatever the organism studied; row order is not kept.

Genes (11): IFNA6 SMAD4 APC RB1 BTK MECOM TP53 GATA1 ARID2 GNAS KEAP1
Column: 100757.nxml-Table_1-Genes

Genes (11): YY1 E2F1 TP53 SPI1 EZH2 GATA1 DNMT1 MYC PAX5 KAT2B FOS
Column: 100757.nxml-Table_2-Key_TF

Paper: PMC11664618
